Paper: PMC5167674
Gene lists read by software from the paper's tables and supplementary files (Rummagene). Names were converted to human gene symbols, whatever the organism studied; row order is not kept.

Column: v1.xml-Table_1-Target
Genes (5): GAPDH, IL6, IL10, CXCL2, FOXO1
